Gene lists read by software from the paper's tables and supplementary files (Rummagene). Names were converted to human gene symbols, whatever the organism studied; row order is not kept.

Genes (17): CTH, F2, CFH, ENPP1, MAT1A, HAO1, FGA, HPX, HSD17B6, ITIH4, CFHR3, MTHFD1, EPHX2, NAT2, GNMT, AKR1C4, PIPOX
Column: Table_2.doc-0-Gene
Caption: Click here for additional data file

Genes (25): F11, C9, HAO1, SLC17A2, HSD17B6, CFH, UGT2B10, MAT1A, C8A, ANG, GNMT, MTHFD1, EPHX2, FGA, C6, HPX, SERPINA10, F2, CTH, HAO2, C8B, PIPOX, UGT2B11, AKR1C4, ITIH4
Column: fonc-11-621806.nxml--Name
Caption: was used to analyze the RNA methylation sites of core genes (as shown in **Table 3**)  RNA methylation sites of hub genes form RMBase databaseAKR1C4CFHCTHF2FGAGNMTHAO1HPXHSD17B6ITIH4MTHFD1

Paper: PMC7947712
